Paper: PMC6518873
Source: Rummagene, which extracts columns of genes from supplementary tables. Genes are given as human symbols even where the study used another organism, and not in the table's order.

Column: mmc7.xlsx-Table_S6A-Unnamed_1
Caption: the criteria for rescue, suggesting an alternative mechanism of downregulation (Figures 5A and 5B; **Table S6**)  Table S6. Systematic Analysis of Proteasomal Degradation, Related to Figure 5(A) Human proteins downregulated >2-fold at 12 h of VACV infection compared to mock. Rescue ratios are shown as defined in Figure 5A. (B) Data for all 173 viral proteins quantified in this experiment
Genes (154): LAPTM4A, FAM32A, PCDHGC3, EIF2AK1, COL2A1, MMADHC, PNPLA2, INHBA, MKX, MASP1, ZFP36L1, RASA2, LAMA1, CRIM1, PIAS1, TRIM5, TMEM59, HMGCR, CCDC51, THBS1, STC2, FBLN1, SLIT3, EPB41L5, EPHB4, CDKN1A, NCOA4, CALCOCO2, TIMP2, PPP1R3C, BGN, DCN, HERPUD1, DENND4C, ZNFX1, DUSP6, ZFAND3, ZNF703, PDGFA, PAIP2, TCEAL9, CBX6, DENND6A, SCAND1, IFIT2, SLIT2, PRMT6, ZNF503, QSOX1, COL6A2, HDAC5, SERF2, ECM1, EPHA4, PCLAF, ZFAND5, CDR2, SDC4, PHLDA3, PRMT2IP, CSF1, TSPYL1, PJA2, ZNF580, IGFBP4, PLPPR4, EID1, TIMP1, IFIT5, LAMA2, GPC1, MAP4K2, MTCL2, SKP2, TCF7L1, MAGED1, SPARC, THBS2, FER, IFFO2, SEMA5A, LOX, RNF4, KMT5A, SCRIB, EPHA2, ATP6AP2, SDHAF2, IFIT1, MT1X, IFFO1, SIVA1, APP, MMP2, SDC3, MRFAP1, FBXO22, APLP2, PPDPF, TRIM13, RNF216, CREB3L1, CST3, COL5A3, MLLT11, TCHP, MT2A, FLT1, ITM2B, PCDHGA6, GAS1, MFAP4, FRMD6, FSTL1, FOXP4, ARID5B, PEG10, CHCHD2, LRRC42, RTL8C, CD248, CYBA, TMEM168, COL1A2, TNFAIP1, EPHB3, ZNHIT1, SOCS5, LONP2, DAZAP2, COL5A2, RUNX1T1, CLSTN1, LUM, AXL, APOL6, C1R, ITM2C, LTBP3, MAP3K6, AFF3, SCD, COL1A1, CEP164, IGFBP7, COL3A1, SOX4, TSPYL4, ACAN, RNF114, CDC42EP3, HDAC4, USP22, CCDC85B

Column: mmc4.xlsx-Table_S3-Gene_name
Caption: and numerous other molecules involved in adhesion, signaling, and immunity (Figures 2A–2C and S2B–S2D; **Table S3**)  Table S3. Candidate Immunoreceptors, Related to Figures 2 and S2
Genes (36): COL2A1, CD248, PCDHGB4, EBF1, ALPK2, COL5A1, CCBE1, TRIM5, PCDHB8, HAPLN3, COL3A1, HLA-C, ADAMTSL3, PDGFRL, COL5A2, SUSD5, IGFBP7, COL6A2, PCDHGB5, FLT1, COL11A1, TNFRSF1A, COL1A2, TXNIP, FGFR1, COL1A1, COL6A1, PCDHGA6, AXL, NEO1, MXRA8, CLSTN1, F13A1, PDGFRA, COL12A1, COL5A3

Column: mmc5.xlsx-Table_S4B-Unnamed_2
Caption: combined with our previous quantitative temporal analysis of human cytomegalovirus (HCMV) infection (Figure 3A; **Table S4**)  Table S4. Protein Regulation by VACV and HCMV, Related to Figure 3(A) All proteins quantified in both this study and a previous quantitative temporal analysis of HCMV infection (Weekes et al., 2014). (B) All proteins downregulated >2-fold by both VACV and HCMV, at ≥1 time point during the course of both infections. (C) Enrichment of functional pathways within proteins shown in (B), compared to all quantified proteins shown in (A)
Genes (84): CLSTN1, MTCL2, ADAMTSL3, TRIM5, PHLDA3, COL3A1, RTF2, SULF2, IFIT3, CDKN1A, LAPTM4A, PRNP, TIMP1, GPC1, ADAMTS5, OLFML3, CITED2, COL1A1, FRMD6, COL6A1, LRP11, ADM, THBS2, CRIM1, SDC1, LRRC42, CD248, CREB3L2, SDC2, SDC4, SPOCK1, ARID5B, IGFBP6, TSC22D3, CREB3L1, SLIT2, EPHB2, PDGFRA, PCDHGB5, SUSD5, CKS1B, CDC42EP3, LOX, IL6ST, PCOLCE, MRFAP1, ZNF503, TCF3, PIAS3, EFEMP1, COL5A2, FBLN1, PHLDA2, PRRX1, COL6A2, COL12A1, SPARC, IGFBP4, UBE2C, ALPK2, COL1A2, IFIT2, TXNIP, IFITM3, HDAC5, NDFIP1, TSPAN5, COL5A3, FSTL1, RNF216, MXRA8, MASP1, COL5A1, COL2A1, ZFAND3, TSEN34, LUM, LOXL1, RTL8C, C1S, CKS2, FGFR1, SCRIB, AXL

Column: mmc5.xlsx-Table_S4C-Unnamed_1
Genes (58): CRIM1, SDC2, CREB3L1, MASP1, AXL, TRIM5, SLIT2, LOX, COL5A1, SDC1, MXRA8, TIMP1, MTCL2, EPHB2, OLFML3, GPC1, IGFBP6, COL2A1, COL6A2, SUSD5, LUM, IGFBP4, SPOCK1, ADAMTS5, SPARC, SDC4, C1S, CLSTN1, PCDHGB5, COL6A1, LRP11, ALPK2, SULF2, FGFR1, LOXL1, IFIT3, IFITM3, IFIT2, IL6ST, ADM, PCOLCE, COL1A2, FSTL1, CDKN1A, COL12A1, ADAMTSL3, COL5A2, THBS2, COL3A1, PDGFRA, COL1A1, CD248, NDFIP1, FBLN1, EFEMP1, TSPAN5, COL5A3, CREB3L2

Column: mmc3.xlsx-Table_S2A-Gene_Symbol
Caption: proteins were downregulated >2-fold, and 70 human proteins upregulated >2-fold (Figures 1C and S1C; **Tables S2**)  Table S2. Proteins Modulated during VACV Infection, Related to Figures 1 and 2(A) Proteins downregulated on average >2-fold at ≥1 time point across all replicates in which the protein was quantified, compared to 18 h mock infection (‘sensitive’ criteria). (B) All proteins upregulated >2-fold using “sensitive” criteria. (C) Proteins quantified in all three replicates and downregulated on average >2-fold at ≥1 time point with p < 0.05 (“stringent” criteria). (D) Proteins upregulated >2-fold using “stringent” criteria. (E) Enrichment of functional pathways within proteins shown in (A), compared to all quantified proteins
Genes (260): PSAP, EPHB2, CKS1B, PCDHGB4, TMEM131L, COL1A1, XPA, DENND6A, TCF3, TNRC18, MRFAP1, IGFBP6, IGFBP4, ZNF703, SPATA13, CDR2, EFEMP1, SDC1, TMEM132A, TERT, NR3C1, PRNP, IFIT2, MAP4K2, APP, ARID5B, ZFAND3, LRRC17, RARA, LONP2, COL1A2, LDB2, SDC4, PDGFRA, TSPYL4, RNF216, IFFO1, BCAT1, COL5A2, APLP2, MKX, ADAMTS5, RHOBTB3, EFR3B, PEG10, CNTLN, LOX, TMEM248, MORF4L1, CD248, COL5A3, ZNF503, IFIT3, COL3A1, SOX4, IFFO2, PJA1, CDCA7, ZNF282, FAM168A, OLFML3, HBP1, TIMP1, JDP2, NDFIP1, ESPL1, FBH1, SDHAF2, IGFBP7, SEMA5A, ADM, LRRC42, EPHA4, SLIT2, STC2, PPP2R3C, PTOV1, MMADHC, SIPA1L2, FBLN1, THBS3, DNAJC15, TWIST1, ZC3HAV1, TSPAN5, PRRX1, ECM1, GINM1, CYBA, AHR, CDKN1A, TRIM5, CCBE1, FBXO22, CDKN3, ITM2B, MAGED1, OLFML2A, PDGFRL, RFWD3, NEO1, F13A1, PRMT2IP, APCDD1, TCEAL9, CXCL12, RASA2, HSD17B14, PCDHB8, ANAPC11, CSNK1A1, FRMD6, C1S, PPRC1, PHLDA2, S100PBP, SPOCK1, COA5, FOXF1, SPARC, LAMA4, FAM168B, CCDC28B, ALPK2, CSF1, FSTL1, LRP11, CST3, MT1X, CRIM1, TMEM59, OLFM2, TOB2, DKK3, TSC22D3, TMEM184B, MEX3B, SLIT3, AHRR, SIX2, SULF2, PNMA1, NLGN1, RNF5, TCEAL7, PPDPF, HMGCR, PCOLCE, CCDC85B, IFIT1, FLT1, CDC42EP3, TP53, QSOX1, RTF2, SQLE, ADAMTSL3, TMEM168, CHCHD2, EPHB4, SERF2, SOX6, HIF1A, TCF7L1, TXNIP, PRELP, THBS2, ZER1, ZFAND5, CLSTN1, CITED2, MID1IP1, LAMB2, EBF1, IFITM3, AR, ARL6IP4, COL6A1, TCP11L2, FADS2, COL5A1, ZBED6, NFE2L2, MTCL2, TCF4, TNFRSF1A, USP1, COL12A1, TRIM13, FGFR1, GPC1, SCD, CREB3L1, TUSC1, NBPF19, FER, AXL, MLF2, CDC25B, CALCOCO2, VANGL1, FST, SCRIB, LAPTM4A, TWIST2, HDAC4, RNF4, CDCA7L, PDGFC, SUSD5, HLA-C, ZNFX1, ITM2C, DCN, TRPC4AP, HERPUD1, EPB41L5, PHLDA3, VWF, COL6A2, SDC2, LUM, TMSB4X, EPHB3, TPGS2, PIAS3, RTL8C, DENND4C, LOXL1, MASP1, HDAC5, CXXC5, RNF114, HAPLN3, FOXP1, ATP6AP2, ID1, CFLAR, CDK10, DAZAP2, COL2A1, CDC7, TBKBP1, CTSL, SCAND1, MXRA8, CREB3L2, PJA2, TSEN34, GAS1, TCHP, CKS2, TRAIP, PCDHGB5, UBE2C, COL11A1, PCDHGA6, KRCC1, IL6ST, IFIT5

Column: mmc3.xlsx-Table_S2B-Gene_Symbol
Genes (69): ELOVL4, PLG, FGB, PTGS2, LMBRD2, PLIN2, BNIP3, CDC45, HMCN1, MDM4, CD58, C2CD2L, WNT2B, APOA4, TAGLN3, AKAP13, APOE, NFKBIL1, ETS2, CLK1, ATXN7L3, LOXL1, PARP12, PER1, VRK3, ID1, STC1, ABLIM1, A2M, NR4A1, ZSCAN20, ZNF195, ZFP64, TMEM26, EVC, ALG13, EGR1, CSAD, TNFRSF10D, F13A1, RANGRF, EXOC3L4, CBX2, DUSP1, STAB1, ZDHHC18, SDC3, DISC1, MSI1, PSTPIP2, COQ10B, SVBP, NRIP1, GSTT1, FOS, DNAH10, PZP, B9D1, RASSF1, PTTG1, TPGS1, TNC, MAFK, CCN2, IL1R1, FSIP2, ID3, ZMYND19, TBC1D32

Column: mmc3.xlsx-Table_S2C-Gene_Symbol
Genes (140): EPHB2, CREB3L1, PHLDA3, LRRC17, SLIT3, ALPK2, SLIT2, EPHA4, MASP1, SERF2, ZNFX1, PPDPF, ATP6AP2, TP53, MAP4K2, PCOLCE, COL6A1, PRRX1, COA5, TSC22D3, FAM168B, AHR, IFIT1, TWIST2, FST, COL1A2, TNRC18, STC2, TIMP1, IFIT3, LAMB2, SCAND1, SPOCK1, LRRC42, IL6ST, DCN, FER, SUSD5, COL6A2, TCHP, CRIM1, COL3A1, XPA, COL5A1, PRNP, FLT1, ARID5B, HERPUD1, EPB41L5, APLP2, CDC42EP3, RTL8C, CKS1B, COL1A1, CXXC5, LUM, SOX6, TMEM131L, TNFRSF1A, ECM1, IGFBP6, CDR2, COL12A1, TMEM168, EPHB3, ZNF703, TCF4, PCDHGB5, TSPYL4, IFFO1, IFITM3, LONP2, IGFBP7, FRMD6, MORF4L1, COL11A1, TCF7L1, CALCOCO2, ITM2B, FOXP1, IFFO2, ZER1, CHCHD2, SDC1, CREB3L2, FGFR1, NR3C1, FBXO22, PHLDA2, MAGED1, TSEN34, GAS1, CCDC85B, SDC2, NEO1, FSTL1, TCEAL7, AR, HDAC4, LOXL1, CXCL12, MRFAP1, IFIT2, SDC4, IGFBP4, SPARC, PDGFRA, PJA2, TMEM59, TXNIP, RTF2, MTCL2, IFIT5, RASA2, TRIM5, THBS2, GINM1, LAMA4, TERT, FBH1, ITM2C, CD248, CTSL, HLA-C, MXRA8, HDAC5, RNF114, OLFML3, APP, TCF3, SCRIB, DAZAP2, COL5A2, VANGL1, AXL, FADS2, ZFAND3, EPHB4, EFEMP1, GPC1

Column: mmc3.xlsx-Table_S2E-Unnamed_1
Genes (133): SPARC, CD248, CLSTN1, PCDHB8, THBS2, ECM1, PRNP, IL6ST, FOXP1, SLIT2, OLFM2, GINM1, PCDHGB4, PCDHGA6, TMSB4X, STC2, FSTL1, THBS3, TCF3, CST3, COL6A2, TCF4, TIMP1, FER, TP53, PDGFC, NLGN1, TMEM131L, AHR, NEO1, ID1, AR, EPHB2, HIF1A, MASP1, PCDHGB5, JDP2, PCOLCE, LOX, FLT1, APP, HDAC4, SLIT3, ALPK2, PDGFRA, LRP11, CREB3L2, HAPLN3, COL5A1, CSF1, FBLN1, EPHB3, IGFBP6, TRIM5, TBKBP1, TMEM59, AXL, CCBE1, SUSD5, EBF1, ITM2B, IFIT3, PRRX1, SDC2, LOXL1, DCN, CHCHD2, TWIST2, F13A1, SEMA5A, SDC4, COL5A2, COL5A3, RARA, C1S, EPHA4, ATP6AP2, NDFIP1, VANGL1, COL6A1, TMEM132A, MKX, TNFRSF1A, COL2A1, TWIST1, SOX6, ADAMTS5, COL1A1, LAMA4, IGFBP4, GPC1, IGFBP7, COL3A1, SPOCK1, HLA-C, IFIT5, PSAP, APLP2, APCDD1, PDGFRL, TCF7L1, EFEMP1, IFIT1, ADAMTSL3, MXRA8, CTSL, LUM, IFIT2, NFE2L2, QSOX1, PRELP, VWF, CXXC5, COL11A1, FGFR1, COL12A1, NR3C1, FOXF1, ZC3HAV1, CXCL12, COL1A2, LAMB2, CREB3L1, ADM, SDC1, MAP4K2, EPHB4, TSPAN5, CRIM1, IFITM3, FST, AHRR, DKK3
